Paper: PMC3790102
Source: Rummagene, which extracts columns of genes from supplementary tables. Genes are given as human symbols even where the study used another organism, and not in the table's order.

Column: fnbot-07-00014.nxml--Code; fnbot-07-00014.nxml--Unnamed_0
Genes (6): APEH ENPEP MCAT MGA POMT1 TBX1
